Paper: PMC9552446
Gene lists read by software from the paper's tables and supplementary files (Rummagene). Names were converted to human gene symbols, whatever the organism studied; row order is not kept.

Column: 13148_2022_1345_MOESM1_ESM.docx-2-Gene
Caption: available at all three time points during pregnancy, which was in a subsample of **1**  Additional file 1. Additional file containing supplemental figures and tables. Fig. S1. Flowchart of participants included in the study. Fig. S2. Manhattan plot of associations between a mixture of phthalates and bisphenols during first, second and third trimester with DNA methylation at birth. Table S1. Urine concentrations of phthalates and bisphenols during pregnancy in non-participants. Table S2. CpGs with p-values <1.0 * 10–5 from epigenome-wide association study of a mixture of phthalates and bisphenols in maternal urine during first, second and third trimester and DNA methylation in cord blood. Table S3. CpGs with p-values <1.0 * 10–5 from epigenome-wide association study of a mixture of phthalates and bisphenols in maternal urine during first, second and third trimester and DNA methylation in cord blood. Table S4. CpGs with p-values <1.0 * 10–5 from epigenome-wide association study of a mixture of phthalates and bisphenols in maternal urine during first, second and third trimester and DNA methylation in cord blood among boys. Table S5. CpGs with p-values <1.0 * 10–5 from epigenome-wide association study of a mixture of phthalates and bisphenols in maternal urine during first, second and third trimester and DNA methylation in cord blood among girls. Table S6. CpGs with p-values <1.0 * 10–5 from epigenome-wide association study of a mixture of phthalates and bisphenols in maternal urine averaged over pregnancy and DNA methylation in cord blood in the total group and among boys and girls specifically
Genes (9): GHRHR TRERF1 CFAP144 HPCAL1 GALR3 STARD3 IMMT SLC44A3 LYSMD3

Column: 13148_2022_1345_MOESM1_ESM.docx-3-Gene
Genes (14): GHRHR FGF12 NDN TMEM207 IMMT HPCAL1 SLC44A3 STARD3 CFAP144 EPPK1 LYSMD3 TRERF1 STAMBPL1 JUP

Column: 13148_2022_1345_MOESM1_ESM.docx-4-Gene
Genes (8): PEX10 NUP153 IRF2BPL APOA5 LYPLA1 SPTBN1 SNRPB VRTN

Column: 13148_2022_1345_MOESM1_ESM.docx-5-Gene
Genes (14): ALOX5 SCP2 MDN1 UTP11 MEGF10 MGAT1 VSTM2A BRD9 RPTOR POLRMT ZMIZ1 WWC2 FGF12 CCN6

Column: 13148_2022_1345_MOESM1_ESM.docx-6-Gene
Genes (33): DEGS2 UAP1 KLK11 DDIT4 HINFP CFAP36 EXOC7 JUP EVX2 TAF15 LYPLA1 IQCK KLHL9 REXO1 GSDMD ATP2A3 OPRK1 EPHB1 EP400 WEE1 CIMIP2C ALDOC GP1BA ZNF800 MEX3B VDR MAP3K9 UTP11 KDELR2 ITPRIPL1 GDAP1 GSTK1 SLC2A5
